Paper: PMC10256711
Source: Rummagene, which extracts columns of genes from supplementary tables. Genes are given as human symbols even where the study used another organism, and not in the table's order.

Column: 41467_2023_38704_MOESM12_ESM.xlsx-Figure_3a-b-Unnamed_6
Genes (1705): AACS, AAMDC, ABHD11, ABHD12, ABHD4, ABITRAM, ABL2, ABRACL, ACAT1, ACCS, ACOT13, ACOT2, ACOX1, ACP2, ACTN3, ACTR1A, ACTR3, ACTRT3, ACVR2B, ADA, ADAM17, ADAMTS1, ADAMTS10, ADAMTS16, ADAT1, ADCY2, ADGRE5, ADGRL1, ADH5, ADM, ADM5, ADSS2, AFAP1L1, AGA, AGPAT1, AGTRAP, AHI1, AHSA1, AHSP, AIMP1, AKAP7, AKAP9, AKIP1, AKIRIN1, AKR1C3, ALDH16A1, ALDH1L2, ALDH2, ALDH4A1, ALDH5A1, ALDH9A1, ALG10B, ALG6, ALG8, ALKAL2, ALKBH5, ALPK3, ALPL, AMBP, AMOTL1, AMPD2, ANG, ANK1, ANKMY2, ANKRA2, ANKRD18A, ANKRD18B, ANKS6, ANLN, ANO5, ANTKMT, ANXA2, ANXA5, AP1M1, AP2M1, AP2S1, AP3D1, AP4E1, APIP, APMAP, APOBEC3D, APOBEC3F, APOBEC3G, APOE, APPL1, ARF3, ARFGEF1, ARFRP1, ARHGAP11A, ARHGAP29, ARHGDIG, ARHGEF19, ARHGEF2, ARL16, ARL2, ARL4A, ARL4C, ARL5B, ARMC1, ARRB2, ARV1, ASAH2B, ASAP1, ASL, ATG10, ATG16L2, ATIC, ATM, ATN1, ATOX1, ATP1B1, ATP5F1A, ATP5IF1, ATP5MC1, ATP5MC2, ATP5PB, ATP5PO, ATP6V0D1, ATP6V0E2, ATP9A, ATRNL1, ATXN7L3B, AURKC, AVEN, B3GALT5, B3GALT6, B3GAT1, B3GNT7, B4GALT6, BAIAP2L1, BATF3, BBS2, BCAS4, BCL9, BCR, BDNF, BEND4, BEND6, BICD2, BICDL2, BIK, BIN1, BIRC5, BIVM, BKGD, BLOC1S2, BLVRA, BOK, BRD2, BRD3, BSG, BST2, BTBD6, BTG2, BTN2A2, BTN3A2, C11orf24, C12orf43, C13orf42, C14orf119, C15orf40, C17orf75, C19orf33, C19orf53, C1GALT1, C1RL, C1orf159, C20orf96, C22orf15, C2CD4C, C2orf69, C2orf76, C4orf33, C5orf15, C5orf24, C8orf33, C8orf88, C9orf72, CA12, CA3, CA8, CABIN1, CACNB2, CADM2, CADPS2, CALB2, CALCB, CALCRL, CALD1, CALHM6, CALM1, CAMK2N2, CAMLG, CAP2, CAPG, CAPN1, CAPN11, CAPN12, CARD19, CARM1, CASP9, CAST, CAT, CBLC, CBS, CCDC117, CCDC137, CCDC138, CCDC15, CCDC152, CCDC169, CCDC32, CCDC66, CCDC74B, CCDC86, CCDC90B, CCHCR1, CCK, CCNDBP1, CCNYL1, CCT3, CCT7, CCT8, CCZ1, CCZ1B, CD151, CD164, CD200, CD2AP, CD320, CD40, CD52, CD55, CD59, CD83, CDA, CDC20, CDC25C, CDC42EP3, CDC45, CDC7, CDCA7L, CDH24, CDK18, CDO1, CEBPZ, CENPE, CENPK, CENPN, CENPQ, CEP152, CEP170B, CEP19, CEP41, CEP57, CEP68, CEP72, CERCAM, CERK, CES1, CFAP263, CFAP68, CFAP95, CFAP97, CFD, CFHR3, CFL2, CGREF1, CHCHD2, CHCHD4, CHCHD5, CHD1L, CHDH, CHMP1A, CHMP2B, CHMP3, CHMP4C, CHODL, CHP1, CHPT1, CHRNB1, CHST11, CHST13, CHST2, CHST6, CHST8, CHST9, CHSY1, CHURC1, CIAO1, CIB1, CIMAP3, CKAP2, CLC, CLDN7, CLEC4G, CLN8, CLNS1A, CMPK1, CMTM3, CMTM4, CMTM8, CNMD, CNN2, CNOT9, CNPY3, CNRIP1, CNTNAP3, COA1, COA6, COL21A1, COL6A1, COL9A3, COLEC11, COLEC12, COMMD1, COPG2, COQ5, COQ8A, COTL1, COX11, COX20, COX6B2, COX6C, COX7A2L, COX8A, COXFA4, CPN1, CPNE1, CPS1, CPSF1, CPT1C, CPVL, CPXM1, CPXM2, CRABP1, CRABP2, CRAT, CRCP, CREB3L4, CRELD1, CRLF3, CRLS1, CRMP1, CRTAP, CRYBB1, CRYGD, CSNK2A2, CSNK2B, CSRNP3, CST1, CSTB, CTBP1, CTBS, CTSC, CTSF, CTSV, CUL7, CUL9, CUTA, CUX1, CWC15, CXADR, CXCL12, CXCL5, CYB5R2, CYP11A1, CYP1B1, CYP2U1, CYRIA, CYSTM1, CYTL1, D2HGDH, DAD1, DBI, DCAF10, DCBLD2, DCHS1, DCLRE1C, DCP1B, DCP2, DCTD, DDAH1, DDR1, DDX1, DDX24, DDX25, DDX42, DECR2, DEF8, DEGS1, DEMA1, DENND5A, DHFR, DHRS4L2, DHRS7, DHX32, DIRAS1, DIS3L, DLAT, DLD, DLL3, DNAH14, DNAJB6, DNAJC21, DNAJC4, DNLZ, DNPH1, DNTTIP2, DPEP1, DPF2, DRAM2, DRC8, DSC3, DSCC1, DSEL, DSG2, DSP, DTD1, DTNB, DTX1, DTYMK, DUS3L, DUSP16, DUT, DYDC2, DYNC1LI1, DYNLT1, DZIP1, E2F7, EARS2, EBPL, ECHDC1, ECHDC3, ECI1, ECI2, ECRG4, EDF1, EDIL3, EDNRB, EEF1AKMT2, EEF1E1, EFCAB13, EFHC1, EFHD1, EIF2AK1, EIF2B2, EIF3A, EIF3B, EIF3F, EIF3H, EIF4E1B, EIF5A, ELAC2, ELF2, ELF3, ELOVL6, ELP5, EMC1, EMC2, EMC9, EMP3, ENDOG, ENOSF1, ENTPD2, EOGT, EPB41L2, EPB41L4B, EPDR1, EPHA8, EPHX2, EPM2AIP1, EPS8L2, ERGIC3, ERMAP, ERV3-1, ESD, ETFDH, ETHE1, ETS2, EVC, EXD3, EXOSC6, EXOSC9, EXPH5, EYA3, F10, FAAH, FABP5, FAHD1, FAHD2B, FAM110A, FAM110C, FAM124B, FAM162B, FAM171A1, FAM221A, FAM227A, FAM228B, FAM229B, FAM234A, FAM3B, FAM47E, FASTKD2, FAT1, FAT4, FBL, FBLL1, FBLN5, FBXO22, FBXO7, FEM1A, FES, FEZ2, FGD6, FGFR4, FHL3, FIBP, FIGNL1, FKBP1A, FKBP1B, FKBP2, FKBP9, FKBPL, FLOT1, FLRT2, FLVCR1, FLYWCH1, FLYWCH2, FN3KRP, FOS, FOSL1, FOXJ1, FOXN2, FOXO1, FOXRED1, FRAS1, FRZB, FTCD, FTCDNL1, FTSJ3, FUT2, G6PC3, GAA, GAL, GARIN1B, GATM, GBA2, GCC2, GCDH, GCH1, GCK, GCSH, GDE1, GDI2, GDPD5, GEMIN2, GEMIN7, GFM1, GFPT2, GH2, GINM1, GINS3, GLB1, GLDC, GLT8D1, GLTP, GMCL1, GMPPA, GNA13, GNA14, GNAQ, GNG11, GNG4, GNL2, GNMT, GOLM1, GOLT1B, GORASP2, GOSR2, GOT2, GPC6, GPR108, GPR153, GPR161, GPR162, GPR37, GPX4, GPX7, GRAMD1A, GRB10, GRHPR, GRID2, GRM4, GRPEL1, GRTP1, GSDMD, GSDME, GSPT1, GSS, GSTM3, GSTM4, GSTM5, GSTO1, GSTP1, GTF2H1, GTF2H5, GTPBP10, GTPBP8, GULP1, GXYLT2, GYPC, H2AX, H3-3A, H6PD, HACD3, HADHB, HAS2, HDDC3, HDHD2, HDHD5, HEATR1, HEBP1, HEG1, HEMK2, HEXA, HEY2, HIBADH, HIBCH, HIF3A, HIGD2A, HIKESHI, HLA-A, HLA-B, HLA-C, HLA-DMA, HLA-DOA, HLA-DPA1, HLA-DPB1, HLA-DRA, HLA-DRB1, HLA-E, HLA-F, HLA-G, HMGB1, HMGN1, HMOX2, HNMT, HOMER1, HPCAL1, HPF1, HPS1, HPS3, HRH2, HSD17B12, HSDL2, HSPA14, HTR7, HYI, IAH1, ICA1, IDH3B, IFI16, IFI27, IFI27L2, IFIT1, IFIT5, IFITM2, IFITM3, IFT122, IFT54, IGDCC4, IGSF5, IGSF9B, IKBIP, IL17RB, IL17RD, IL1RAP, IL20RB, IL32, IMMT, IMPA1, INSL3, INTS1, INTS14, INTU, IPO7, IPO8, IQCB1, IQGAP2, IRAK1BP1, ISCA1, ISY1, ITGA6, ITPA, ITPR3, IVD, JDP2, JKAMP, JMY, JRK, KANK2, KARS1, KATNAL2, KCNG1, KCNK17, KCNK6, KCNMA1, KCP, KDELR2, KDELR3, KDM5A, KDM6B, KIF1B, KIF25, KIFAP3, KLC3, KLF11, KLHDC4, KLHDC7A, KLHL24, KLK5, KNOP1, KRABD5, KRI1, KRT10, KRT7, KYAT3, LAMC2, LAMC3, LANCL1, LAPTM4B, LARS1, LASP1NB, LDAF1, LDAH, LDB1, LDHC, LEMD2, LEPR, LGALS1, LGALS14, LGI4, LHFPL4, LHFPL6, LIG1, LIMK1, LIPA, LLPH, LMNB1, LMO4, LMO7, LONP1, LONRF2, LOXL1, LRAT, LRFN5, LRIG1, LRP1, LRP10, LRPAP1, LRPPRC, LRRC23, LRRC34, LRRC45, LRRC69, LRRCC1, LRRFIP1, LRRTM4, LRWD1, LSG1, LSM1, LSM7, LTA4H, LTBP1, LXN, LY6K, LY75, LYAR, LYRM9, M6PR, MAFB, MAK16, MANBAL, MANEA, MANF, MAP1B, MAP1LC3B, MAP2, MAP3K20, MAP3K3, MAP3K7, MAP3K8, MAPK3, MAPK9, MAPRE1, MAPRE2, MARCHF2, MARS2, MARVELD2, MASTL, MBTPS1, MCAT, MCF2L, MCFD2, MCM3AP, MCMBP, MDH2, MDN1, ME2, ME3, MEAF6, MEAK7, MED19, MED21, MED28, MED30, MED31, MEDAG, MEGF10, MELK, METRN, METRNL, METTL26, METTL27, MFAP2, MFF, MFGE8, MGARP, MGMT, MGST1, MGST2, MGST3, MICU2, MIGA1, MIS18A, MIX23, MLST8, MMP11, MMP14, MMP15, MMP9, MORN4, MOXD1, MPHOSPH10, MPHOSPH6, MPHOSPH8, MPHOSPH9, MPI, MPV17L, MRFAP1L1, MRFAP1L2, MRI1, MRPL10, MRPL12, MRPL14, MRPL19, MRPL20, MRPL21, MRPL30, MRPL32, MRPL34, MRPL35, MRPL36, MRPL37, MRPL39, MRPL42, MRPL47, MRPL54, MRPS10, MRPS22, MRPS33, MRPS7, MRPS9, MRTO4, MSH3, MT1E, MTAP, MTCH2, MTERF4, MTHFS, MTMR2, MTMR9, MTRF1L, MTRFR, MTRR, MUC4, MXI1, MXRA7, MYC, MYCBPAP, MYL12B, MZT2A, NAALAD2, NADK2, NADSYN1, NAGA, NAGK, NAPG, NARF, NARS1, NCAPD2, NCBP2AS2, NCCRP1, NDFIP1, NDN, NDNF, NDRG4, NDUFA10, NDUFA2, NDUFA6, NDUFAF1, NDUFAF8, NDUFB1, NDUFS4, NDUFS5, NECAB1, NEDD1, NEFM, NEIL3, NEK3, NEK6, NEK9, NELL2, NEMP2, NET1, NETO1, NGDN, NGFR, NGRN, NHERF2, NHSL1, NIBAN1, NIPSNAP1, NIPSNAP2, NIPSNAP3A, NLE1, NLRP1, NMB, NMD3, NME2, NME6, NME7, NMI, NMRAL1, NOP58, NPIPA3, NPIPA5, NPR1, NPTX2, NPTXR, NPY1R, NPY5R, NQO2, NRARP, NRAS, NRXN1, NSA2, NSFL1C, NSMCE4A, NSUN4, NT5C3B, NT5DC1, NTPCR, NTS, NUBP1, NUBPL, NUDCD2, NUDT1, NUDT14, NUDT2, NUDT22, NUDT5, NUDT7, NUDT8, NUDT9, NUP42, NUP54, NUP88, NUP93, NXT1, OCIAD1, ODC1, ODF2, ODF2L, OGDHL, OGFOD2, OSCP1, OSGEP, OXA1L, OXLD1, P3H2, P3H3, P4HB, P4HTM, PAAF1, PABPC4L, PACSIN2, PAM, PAMR1, PANX1, PAPSS1, PAQR5, PAQR6, PARD6B, PARP1, PATZ1, PBK, PCCB, PCDHB2, PCNX2, PCP4, PCYOX1L, PDCD2, PDCD5, PDCD6, PDCD6IP, PDE5A, PDE9A, PDHB, PDLIM1, PDS5B, PDZD2, PDZD8, PELI1, PEPD, PERP, PEX11G, PEX16, PEX6, PEX7, PGAM1, PGAP6, PGD, PGGHG, PGM2, PHACTR2, PHACTR4, PHC2, PHETA2, PHF21B, PHLDB2, PHLDB3, PHLPP2, PHPT1, PHTF1, PI4K2B, PIDD1, PIGF, PIGH, PIGP, PIGT, PIGV, PIGX, PIM3, PIMREG, PIP4P2, PKIG, PKP3, PLA2G12A, PLA2G2A, PLA2G4C, PLAAT1, PLBD2, PLCB2, PLCG2, PLD6, PLEKHA2, PLEKHB1, PLEKHB2, PLOD1, PLPP2, PLXDC2, PMAIP1, PMM1, PMS2, PNKD, PNO1, PNP, PNPT1, PNRC1, POC1A, POC1B, POC5, POGLUT1, POLB, POLE, POLI, POLR1D, POLR1E, POLR2D, POLR2J2, POLR2L, POLR3D, POLR3H, POP5, POU5F1, PPA1, PPFIA1, PPFIA3, PPHLN1, PPIA, PPIE, PPIF, PPIL1, PPIL3, PPIP5K2, PPM1M, PPP1R11, PPP1R14A, PPP1R9A, PPP2R1A, PPP2R2B, PPP2R2C, PPP2R5A, PPP4C, PPP4R1, PPP6C, PRDX1, PRDX3, PRKAG1, PRKCA, PRKCB, PRKCD, PRKCH, PRKCQ, PRMT7, PROCA1, PROS1, PROSER2, PRPF19, PRPF4, PRPSAP1, PRSS3, PRSS35, PRXL2A, PSMA4, PSMA7, PSMB1, PSMB5, PSMB6, PSMC3, PSMC3IP, PSMC5, PSME2, PSMG1, PSMG4, PSORS1C2, PTGR2, PTPA, PTPN4, PTPN5, PTPRZ1, PTTG1, PTTG1IP, PUS1, PUS3, PUS7L, PWP1, PWWP3A, PXK, PXMP2, PYROXD2, QDPR, QPRT, QRSL1, QSOX1, QTGAL, RAB17, RAB29, RAB33B, RAB3B, RAB5A, RAB6A, RABEPK, RAC1, RAD51, RAD51C, RAD54B, RAF1, RAMP1, RAPGEF5, RARRES2, RASGEF1A, RASSF2, RASSF3, RBBP8, RBFA, RBIS, RBL2, RBM43, RBM6, RBMS3, RBP1, RCAN2, RCC2, RCHY1, RCN1, REPIN1, RETREG2, REXO2, RFK, RFTN2, RFWD3, RGMB, RGS10, RGS14, RHBDL2, RHBDL3, RIBC2, RIDA, RILPL2, RIOK2, RIPOR2, RIT1, RMDN1, RMI2, RMND1, RNASE1, RNASET2, RND2, RNF166, RNF167, RNF175, RNF187, RNF213, RNF39, RNF5, ROR1, ROR2, RPL12, RPL22, RPL36AL, RPL7L1, RPL9, RPLP0, RPP25L, RPP30, RPP40, RPS10, RPS16, RPS24, RPS26, RPS27L, RPS28, RPS6KB2, RPSA, RRBP1, RRN3, RRP12, RRP1B, RRP36, RSU1, RTCB, RTN4, RTN4RL2, RTP1, RUSF1, RWDD2B, RYR2, S100A10, S100A11, S100A13, SAAL1, SAMM50, SAR1A, SARS1, SAT2, SAXO2, SCAMP1, SCAND1, SCCPDH, SCD5, SCFD1, SCG3, SCG5, SCGB3A2, SCRN2, SCRN3, SDC2, SDC4, SDCCAG8, SDR39U1, SDSL, SEC24C, SEC24D, SEC61A2, SEH1L, SELENOI, SELENOW, SEMA4D, SEPTIN2, SERF1A, SERPINB1, SERPINB6, SERPINB9, SERPINE2, SERPINF1, SETD4, SETD9, SFMBT2, SFT2D1, SFXN2, SFXN4, SGF29, SGO2, SGSM2, SH3BGR, SH3BGRL3, SH3BP4, SH3GLB2, SHANK3, SHISA9, SHMT1, SIGIRR, SIPA1L2, SIRAL2, SIRT1, SIRT3, SLC16A9, SLC1A3, SLC1A6, SLC22A5, SLC24A3, SLC25A1, SLC25A13, SLC25A18, SLC25A24, SLC25A26, SLC25A38, SLC26A11, SLC29A3, SLC2A11, SLC2A8, SLC35B4, SLC35F2, SLC36A1, SLC37A1, SLC44A5, SLC4A7, SLC60A2, SLC66A2, SLC71A2, SLC7A10, SLC7A8, SLC8A1, SLC8A2, SLC9B1, SLCO2A1, SLF1, SLFN13, SLK, SMAP1, SMARCA4, SMARCB1, SMC2, SMC4, SMG1, SMIM19, SMIM20, SMIM8, SMPD2, SMPDL3B, SMU1, SNAPC1, SNAPC5, SNRPC, SNU13, SNUPN, SNX16, SNX32, SNX4, SNX5, SNX9, SOCS2, SOHLH2, SORL1, SPARC, SPART, SPATC1L, SPG21, SPINK5, SPINT2, SPIRE1, SPMIP5, SPP1, SPRYD4, SPSB1, SPSB2, SPTLC1, SPX, SRA1, SRD5A3, SRGAP3, SRP14, SRP54, SRP72, SRPK1, SRR, SSR1, ST3GAL6, ST6GAL2, STARD3NL, STAT3, STAU1, STK24, STK33, STK35, STMN3, STMP1, STON1, STRA6, STRN, STRN4, STXBP6, STYXL1, SUCLA2, SUCLG2, SULT1A1, SUMF1, SUMF2, SUPT3H, SURF1, SURF6, SUSD2, SWAP70, SYCE3, SYCP2L, SYN3, SYNGR1, SYNM, SYPL1, SYT10, SYT3, TACC3, TAF10, TAF13, TAF1B, TAF1C, TAF6, TAMM41, TAP2, TAPBP, TATDN1, TBC1D15, TBC1D9B, TCAF1, TCAIM, TCF12, TCFL5, TCHP, TCP10L, TDP1, TDP2, TDRKH, TEAD4, TEF, TES, TESC, TFB1M, TFG, TFPI, TGDS, TGFB1I1, THBS2, THEMIS2, THNSL1, THNSL2, THOC5, THUMPD1, TIMCC, TIMELESS, TIMM10, TIMM13, TIMP3, TKT, TLCD3A, TLCD5, TLE5, TLR3, TM2D1, TM7SF2, TM7SF3, TMA16, TMC6, TMED2, TMED9, TMEM101, TMEM106B, TMEM120B, TMEM128, TMEM14B, TMEM151B, TMEM165, TMEM179, TMEM179B, TMEM218, TMEM219, TMEM220, TMEM230, TMEM240, TMEM255B, TMEM50A, TMEM52, TMEM60, TMEM64, TMEM80, TMEM91, TMSB10, TMTC4, TNFRSF18, TNIK, TNIP2, TNPO1, TOMM40, TOP1MT, TOP2B, TOP3B, TOR1A, TOR1AIP1, TOR2A, TOR3A, TP53I13, TPD52L1, TPGS2, TPP1, TPRG1L, TPST2, TRAF6, TRAPPC2B, TRAPPC2L, TRAPPC4, TRDN, TRIAP1, TRIB3, TRIM2, TRIM26, TRIM37, TRIM4, TRIM47, TRIM6, TRIT1, TRMT112, TRMT61B, TSFM, TSG101, TSHZ3, TSPAN13, TSPAN18, TSPAN3, TSPAN4, TSTD1, TTC12, TTC3, TTC32, TTC38, TTC9, TTLL1, TTLL12, TTYH1, TUB, TUBB, TUBGCP4, TUFM, TUSC1, TUSC3, TWSG1, TXN, TXNDC16, TXNDC17, TXNL4A, TYW1, UAP1, UBE2E1, UBE2E2, UBE2G2, UBE2L3, UBE2R2, UBE3B, UBOX5, UBR7, UBTD2, UCK1, UFSP1, ULK4, UMPS, UNC50, UPF3A, UPK3A, UPK3B, UQCC3, UQCC6, UQCRB, UQCRH, UROS, USP22, USP40, UST, UTP15, UVSSA, VAMP1, VAMP4, VAMP8, VANGL1, VASH2, VAT1L, VAV2, VHL, VIRMA, VLDLR, VPS26A, VPS28, VPS36, VSIG10, VWDE, WASHC2A, WASHC3, WASL, WBP1L, WDFY1, WDR12, WDR36, WDR4, WDR41, WDR45B, WDR6, WDR86, WFIKKN1, WHRN, WIPF3, WNT5B, WRAP73, XPC, XPNPEP3, XRCC1, XRCC6, XYLT2, YBEY, YBX2, YEATS4, YES1, YIF1B, YWHAH, YWHAZ, ZBBX, ZC3H13, ZC3H7A, ZC3H7B, ZCCHC17, ZCCHC4, ZCRB1, ZDHHC14, ZFAND2A, ZFP82, ZFR2, ZFTRAF1, ZGRF1, ZIC5, ZMIZ1, ZNF135, ZNF138, ZNF195, ZNF202, ZNF208, ZNF239, ZNF286A, ZNF32, ZNF329, ZNF331, ZNF419, ZNF462, ZNF480, ZNF502, ZNF512B, ZNF525, ZNF532, ZNF558, ZNF567, ZNF568, ZNF57, ZNF577, ZNF585A, ZNF593, ZNF600, ZNF626, ZNF641, ZNF644, ZNF676, ZNF714, ZNF718, ZNF730, ZNF736, ZNF738, ZNF761, ZNF814, ZNF816, ZNF84, ZNF880, ZNF883, ZNF90, ZNG1A, ZSCAN1, ZSCAN26, ZSWIM7, ZWILCH

Column: 41467_2023_38704_MOESM12_ESM.xlsx-Figure_5e-Unnamed_9
Genes (744): ABCD4, ABCF1, ABHD12, ABHD4, ABRACL, ACAA2, ACADM, ACO1, ACOT13, ACTA2, ADA2, ADAMTS16, ADCY2, ADH5, ADM, ADSS2, AGTRAP, AHI1, AHSP, AIF1L, AKAP12, AKAP9, AKIP1, AKIRIN1, ALDH9A1, ALG8, ALPK3, ALPL, ANKS6, ANTKMT, ANXA2, ANXA5, AP2M1, AP2S1, AP3D1, APIP, APOE, ARHGAP28, ARHGEF19, ARL16, ARL2, ARL4A, ASL, ATAD3B, ATG14, ATIC, ATP1B1, ATP5F1A, ATP5MC1, ATP5MC2, ATP5PO, ATP6V0A2, ATP6V0E2, ATP9A, AVEN, B3GALT5, B3GNT7, BATF3, BCAS4, BCR, BIRC5, BKGD, BRD3, C11orf24, C13orf42, C19orf33, C19orf53, C1RL, C22orf15, C8orf33, CALD1, CALM1, CAMK2N2, CAPG, CAPRIN2, CARD8, CBLC, CBR4, CCDC152, CCDC74B, CCDC80, CCK, CCT3, CCT7, CCT8, CCZ1B, CD151, CD320, CD40, CD52, CD59, CDA, CDCA7L, CDH11, CDIP1, CDK11A, CDK14, CELSR2, CENPK, CENPU, CERK, CFAP95, CFAP97, CFL2, CHCHD2, CHCHD5, CHMP3, CHRAC1, CHRM3, CHST9, CHURC1, CIB1, CIMAP3, CLC, CLDN7, CLK2, CLN8, CLNS1A, CMPK1, CNN2, CNPY3, CNRIP1, CNTLN, COA1, COL6A2, COQ8A, COTL1, COX6C, COX7A2L, CPNE1, CRABP1, CRABP2, CREB3L2, CRYBB1, CRYGD, CRYZ, CSNK2B, CSRNP3, CST1, CSTB, CTBS, CTSC, CTSF, CTSK, CTSV, CWF19L2, CXADR, CXCL12, CXCL16, CXCL5, CYP1B1, CYTL1, CZIB, D2HGDH, DBI, DCP2, DDT, DDX1, DDX25, DDX59, DEGS1, DHFR, DHRS1, DHRS4L2, DMRTA1, DNAH11, DNAH14, DNAJB6, DNAJC15, DNAJC4, DNTTIP2, DOK5, DPF2, DPP10, DSP, DTD1, DUS4L, DUSP16, DUT, DYDC2, DYNC1I2, DYNC1LI1, DYNC2I1, DZIP1, EBPL, ECHDC1, ECI2, EDNRB, EFNA3, EIF2AK1, EIF3C, EIF3G, EIF3H, EIF4E, ELF1, ELF3, ELOVL6, ELP5, EMC9, EML4, EMP3, ENOSF1, EPHA7, EPHA8, EPS8L2, ERG, ESD, ETHE1, ETS2, F10, FABP5, FAM124A, FAM20B, FAM221A, FAT1, FAT3, FAT4, FBL, FGD6, FGFR1, FIBP, FLNC, FLRT2, FLVCR1, FOS, FOSL1, FOXO1, FREM2, FRZB, FTSJ3, G6PC3, GABRP, GAL, GALNT3, GCAT, GCC2, GCLM, GDF15, GDI2, GFPT1, GLTP, GNA14, GNG11, GNG4, GNL2, GNMT, GNPTAB, GOT2, GPR37, GPX4, GRID2, GRIN2A, GRIN2D, GRPEL1, GRTP1, GSDMD, GSTM3, GSTO2, GSTP1, GULP1, GYPC, H3-3A, HACD3, HAS2, HDDC2, HEATR1, HHIPL1, HIKESHI, HK1, HLA-A, HLA-B, HLA-C, HLA-DOA, HLA-DQB1, HLA-DRA, HLA-E, HMBS, HMGN1, HNMT, HPF1, HPS1, HRH2, HS3ST5, HSD17B12, HSD17B7, HSPA1A, HTR7, IAH1, IDH2, IFI27L1, IFITM2, IFITM3, IGFLR1, IGSF5, IGSF9, IMMT, INTU, IRAK1BP1, ITPA, IVD, KANK2, KANSL1, KDELR2, KIF1B, KIFAP3, KLK5, KNOP1, KRABD5, KRT10, KRT7, KYAT3, LAMP1, LARS1, LARS2, LGALS14, LHFPL6, LIPA, LLPH, LMNB1, LNX1, LPAR3, LRFN5, LRPAP1, LRPPRC, LRRC23, LRRC3B, LSM1, LYAR, LYN, MAK16, MAN1A2, MAP10, MAP1B, MAP1LC3B, MAPDA, MAPRE2, MARK3, MARVELD2, MCOLN3, MDN1, MEAF6, MED19, MEGF10, MEIOB, MEX3C, MFAP2, MFF, MFGE8, MGMT, MGRN1, MGST1, MGST3, MIS18A, MIX23, MKNK2, MMD, MMP25, MOXD1, MPHOSPH8, MPHOSPH9, MPI, MRFAP1L2, MRI1, MRPL10, MRPL12, MRPL32, MRPL36, MRPL37, MRPS10, MRPS33, MRPS9, MRTO4, MT1E, MTOR, MTRFR, MUC4, MYC, MYL12B, NAAA, NAALAD2, NAGK, NAPG, NAPRT, NARS1, NDN, NDUFA10, NDUFAF8, NDUFS5, NEFM, NET1, NGRN, NHSL1, NIBAN1, NID2, NIPSNAP1, NLRP1, NLRP2, NMD3, NMI, NMRAL1, NQO2, NRXN1, NSA2, NSG1, NTS, NUDT1, NUDT14, NUDT22, NUF2, ODC1, OR52A1, ORC3, OSBPL1A, P2RX5, PAK2, PAMR1, PAPSS1, PARP1, PARPBP, PAX8, PAXBP1, PBK, PCCB, PCSK9, PDCD2, PDCD5, PDCD6IP, PDE3A, PDE9A, PDS5B, PDXDC1, PEPD, PERP, PEX6, PGD, PHACTR2, PHPT1, PHTF1, PIGF, PIK3R1, PIM3, PIP4P2, PKIG, PKP3, PLA2G2A, PLA2G4C, PLCG2, PLD6, PLPP2, PMAIP1, PNP, PNPT1, POLR2J2, POLR2L, POTEF, POU5F1, PPA1, PPFIA1, PPHLN1, PPIA, PPIE, PPIP5K2, PPP1R14A, PPP1R3B, PPP2R2B, PPP2R2C, PPP2R3C, PRDX1, PRDX3, PRKCH, PRPF19, PRSS35, PSMA4, PSMA7, PSMB1, PSMB5, PSMB6, PSMC3, PSMC3IP, PSMC5, PSME2, PSMG1, PSORS1C2, PTGR1, PTGR2, PTPRZ1, PTTG1IP, PWP1, PWP2, PYROXD2, QDPR, QPRT, RAB15, RAB17, RAB6A, RAC1, RAD51C, RAVER2, RBFA, RBFOX1, RBIS, RBM6, RBP1, RCC2, RCHY1, RCN1, RESF1, RFTN2, RGMB, RINL, RIPOR2, RIT1, RMI2, RNF187, RNF212, RNF5, ROR1, ROR2, RPAP1, RPL12, RPL22, RPL36AL, RPLP0, RPP30, RPS10, RPS14, RPS16, RPS24, RPS26, RPS27L, RPS28, RPS6KA2, RPSA, RRAS2, RRBP1, RRP7A, RTN4IP1, RWDD2B, S100A10, S100A11, S100A13, S100A14, S100B, S100PBP, SAAL1, SARS1, SAV1, SCAND1, SCFD1, SCGB3A2, SCRN1, SCRN3, SCUBE1, SDCCAG8, SDR39U1, SELENBP1, SELENOW, SEPTIN2, SERPINB1, SERPINB6, SERPINB9, SERPINF1, SETD9, SFMBT2, SFXN2, SFXN4, SH3BGRL3, SH3YL1, SHISA9, SHROOM3, SIPA1L2, SIRAL2, SLC15A3, SLC1A5, SLC1A6, SLC24A3, SLC25A24, SLC2A11, SLC2A14, SLC2A8, SLC37A1, SLC41A1, SLC4A7, SLC66A2, SLC68A1, SLC7A8, SLCO4A1, SLFN13, SMAP1, SMARCB1, SMC2, SMC4, SNRNP25, SNU13, SOCS2, SORL1, SPARC, SPART, SPECC1L, SPINK5, SPP1, SPRY1, SRA1, SRD5A3, SRP54, SRP72, SSR1, STK32C, STK38L, STMN3, STMP1, STRN, STX6, SUCLA2, SUCLG2, SULF1, SULF2, SULT1A1, SUMF1, SUMF2, SYNGR1, SYNJ2, SYT10, SYT2, SYT3, TAF10, TAF13, TAF1B, TARS3, TATDN1, TCAF1, TCF12, TDP1, TDP2, TEAD4, TEN1, TES, TESC, TFB1M, TFPI, TFPI2, TGOLN2, THBS2, THNSL2, THUMPD1, TIMELESS, TIMM10, TIMM13, TM7SF2, TMA16, TMBIM4, TMC6, TMEM126B, TMEM151B, TMEM170A, TMEM200A, TMEM216, TMEM230, TMEM80, TMSB10, TMX1, TNFRSF11B, TNIK, TNIP2, TOMM40, TOP1MT, TOR3A, TP73, TPD52L1, TPGS2, TPRG1L, TRAPPC2B, TRDN, TRIAP1, TRIM36, TRIM4, TRIM47, TRMT112, TSHZ3, TSLIG1, TSPAN18, TSPAN4, TTC3, TTLL7, TUFM, TUSC1, TXN, TXNDC16, TXNDC17, TXNL4A, TYW1, TYW3, UBE2E1, UBE2E2, UCMA, ULK4, UPF3A, UQCC2, UQCC3, UTP11, VAMP8, VANGL1, VAT1L, VIRMA, VPS28, VSIG10, WDR12, WDR18, WDR41, WDR45B, WFIKKN1, WIPI1, XRRA1, YEATS4, YTHDC2, YWHAH, ZC3H13, ZCRB1, ZFAND2A, ZIC5, ZMIZ1, ZMYM4, ZNF100, ZNF135, ZNF154, ZNF208, ZNF232, ZNF480, ZNF483, ZNF502, ZNF532, ZNF568, ZNF577, ZNF585A, ZNF593, ZNF644, ZNF717, ZNF736, ZNF738, ZNF880, ZNF99, ZNG1A, ZNHIT6, ZSCAN1

Column: 41467_2023_38704_MOESM12_ESM.xlsx-Figure_5e-Unnamed_10
Genes (741): ABCD4, ABCF1, ABHD12, ABHD4, ABRACL, ACAA2, ACADM, ACO1, ACOT13, ACTA2, ADA2, ADAMTS16, ADCY2, ADH5, ADM, ADSS2, AGTRAP, AHI1, AHSP, AIF1L, AKAP12, AKAP9, AKIP1, AKIRIN1, ALDH9A1, ALG8, ALPK3, ALPL, ANKS6, ANTKMT, ANXA2, ANXA5, AP2M1, AP2S1, AP3D1, APIP, APOE, ARHGAP28, ARHGEF19, ARL16, ARL2, ARL4A, ASL, ATAD3B, ATG14, ATIC, ATP1B1, ATP5F1A, ATP5MC1, ATP5MC2, ATP5PO, ATP6V0A2, ATP6V0E2, ATP9A, AVEN, B3GALT5, B3GNT7, BATF3, BCAS4, BCR, BIRC5, BKGD, BRD3, C11orf24, C13orf42, C19orf33, C19orf53, C1RL, C22orf15, C8orf33, CALD1, CALM1, CAMK2N2, CAPG, CAPRIN2, CARD8, CBLC, CBR4, CCDC152, CCDC74B, CCDC80, CCK, CCT3, CCT7, CCT8, CCZ1B, CD151, CD320, CD40, CD52, CD59, CDA, CDCA7L, CDH11, CDIP1, CDK11A, CDK14, CELSR2, CENPK, CENPU, CERK, CFAP95, CFAP97, CFL2, CHCHD2, CHCHD5, CHMP3, CHRAC1, CHRM3, CHST9, CHURC1, CIB1, CIMAP3, CLC, CLDN7, CLK2, CLN8, CLNS1A, CMPK1, CNN2, CNPY3, CNRIP1, CNTLN, COA1, COL6A2, COQ8A, COTL1, COX6C, COX7A2L, CPNE1, CRABP1, CRABP2, CREB3L2, CRYBB1, CRYGD, CRYZ, CSNK2B, CSRNP3, CST1, CSTB, CTBS, CTSC, CTSF, CTSK, CTSV, CWF19L2, CXADR, CXCL12, CXCL16, CXCL5, CYP1B1, CYTL1, CZIB, D2HGDH, DBI, DCP2, DDT, DDX1, DDX25, DDX59, DEGS1, DHFR, DHRS1, DHRS4L2, DMRTA1, DNAH11, DNAH14, DNAJB6, DNAJC15, DNAJC4, DNTTIP2, DOK5, DPF2, DPP10, DSP, DTD1, DUS4L, DUSP16, DUT, DYDC2, DYNC1I2, DYNC1LI1, DYNC2I1, DZIP1, EBPL, ECHDC1, ECI2, EDNRB, EFNA3, EIF2AK1, EIF3C, EIF3G, EIF3H, EIF4E, ELF1, ELF3, ELOVL6, ELP5, EMC9, EML4, EMP3, ENOSF1, EPHA7, EPHA8, EPS8L2, ERG, ESD, ETHE1, ETS2, F10, FABP5, FAM124A, FAM20B, FAM221A, FAT1, FAT3, FAT4, FBL, FGD6, FGFR1, FIBP, FLNC, FLRT2, FLVCR1, FOS, FOSL1, FOXO1, FREM2, FRZB, FTSJ3, G6PC3, GABRP, GAL, GALNT3, GCAT, GCC2, GCLM, GDF15, GDI2, GFPT1, GLTP, GNA14, GNG11, GNG4, GNL2, GNMT, GNPTAB, GOT2, GPR37, GPX4, GRID2, GRIN2A, GRIN2D, GRPEL1, GRTP1, GSDMD, GSTM3, GSTO2, GSTP1, GULP1, GYPC, H3-3A, HACD3, HAS2, HDDC2, HEATR1, HHIPL1, HIKESHI, HK1, HLA-A, HLA-B, HLA-C, HLA-DOA, HLA-DQB1, HLA-DRA, HLA-E, HMBS, HMGN1, HNMT, HPF1, HPS1, HRH2, HS3ST5, HSD17B12, HSD17B7, HSPA1A, HTR7, IAH1, IDH2, IFI27L1, IFITM2, IFITM3, IGFLR1, IGSF5, IGSF9, IMMT, INTU, IRAK1BP1, ITPA, IVD, KANK2, KANSL1, KDELR2, KIF1B, KIFAP3, KLHL23, KLK5, KNOP1, KRABD5, KRT10, KRT7, KYAT3, LAMP1, LARS1, LARS2, LGALS14, LHFPL6, LIPA, LLPH, LMNB1, LNX1, LPAR3, LRFN5, LRPAP1, LRPPRC, LRRC23, LRRC3B, LSM1, LYAR, LYN, MAK16, MAN1A2, MAP10, MAP1B, MAP1LC3B, MAPDA, MAPRE2, MARK3, MARVELD2, MCOLN3, MDN1, MEAF6, MED19, MEGF10, MEIOB, MEX3C, MFAP2, MFF, MFGE8, MGMT, MGRN1, MGST1, MGST3, MIS18A, MIX23, MKNK2, MMD, MMP25, MOXD1, MPHOSPH8, MPHOSPH9, MPI, MRI1, MRPL10, MRPL12, MRPL32, MRPL36, MRPL37, MRPS10, MRPS33, MRPS9, MRTO4, MT1E, MTOR, MTRFR, MUC4, MYC, MYL12B, NAAA, NAALAD2, NAGK, NAPG, NAPRT, NARS1, NDN, NDUFA10, NDUFAF8, NDUFS5, NEFM, NET1, NGRN, NHSL1, NIBAN1, NID2, NIPSNAP1, NLRP1, NLRP2, NMD3, NMI, NMRAL1, NQO2, NRXN1, NSA2, NSG1, NTS, NUDT1, NUDT14, NUDT22, NUF2, ODC1, OR52A1, ORC3, OSBPL1A, P2RX5, PAK2, PAMR1, PAPSS1, PARP1, PARPBP, PAX8, PAXBP1, PBK, PCCB, PCSK9, PDCD2, PDCD5, PDCD6IP, PDE3A, PDE9A, PDS5B, PDXDC1, PEPD, PERP, PEX6, PGD, PHACTR2, PHPT1, PHTF1, PIGF, PIK3R1, PIM3, PIP4P2, PKIG, PKP3, PLA2G2A, PLA2G4C, PLCG2, PLD6, PLPP2, PMAIP1, PNP, PNPT1, POLR2J2, POLR2L, POTEF, POU5F1, PPA1, PPFIA1, PPHLN1, PPIA, PPIE, PPIP5K2, PPP1R14A, PPP1R3B, PPP2R2B, PPP2R2C, PPP2R3C, PRDX1, PRDX3, PRKCH, PRPF19, PRSS35, PSMA4, PSMA7, PSMB1, PSMB5, PSMB6, PSMC3, PSMC3IP, PSMC5, PSME2, PSMG1, PSORS1C2, PTGR1, PTGR2, PTPRZ1, PTTG1IP, PWP1, PWP2, PYROXD2, QDPR, QPRT, RAB15, RAB17, RAB6A, RAC1, RAD51C, RAVER2, RBFA, RBFOX1, RBIS, RBM6, RBP1, RCC2, RCHY1, RCN1, RESF1, RFTN2, RGMB, RINL, RIPOR2, RIT1, RMI2, RNF187, RNF212, RNF5, ROR1, ROR2, RPAP1, RPL12, RPL22, RPL36AL, RPLP0, RPP30, RPS10, RPS14, RPS16, RPS24, RPS26, RPS27L, RPS28, RPS6KA2, RPSA, RRAS2, RRBP1, RRP7A, RTN4IP1, RWDD2B, S100A10, S100A11, S100A13, S100A14, S100B, S100PBP, SAAL1, SAV1, SCAND1, SCFD1, SCGB3A2, SCRN1, SCRN3, SCUBE1, SDCCAG8, SDR39U1, SELENBP1, SELENOW, SERPINB1, SERPINB6, SERPINB9, SERPINF1, SETD9, SFMBT2, SFXN2, SFXN4, SH3BGRL3, SH3YL1, SHISA9, SHROOM3, SIPA1L2, SIRAL2, SLC15A3, SLC1A5, SLC1A6, SLC24A3, SLC25A24, SLC2A11, SLC2A14, SLC2A8, SLC37A1, SLC41A1, SLC4A7, SLC66A2, SLC68A1, SLC7A8, SLCO4A1, SLFN13, SMAP1, SMARCB1, SMC2, SMC4, SNRNP25, SNU13, SOCS2, SORL1, SPARC, SPART, SPECC1L, SPINK5, SPP1, SPRY1, SRA1, SRD5A3, SRP54, SRP72, SSR1, STK32C, STK38L, STMN3, STMP1, STRN, STX6, SUCLA2, SUCLG2, SULF1, SULF2, SULT1A1, SUMF1, SUMF2, SYNGR1, SYNJ2, SYT10, SYT2, SYT3, TAF10, TAF13, TAF1B, TARS3, TATDN1, TCAF1, TCF12, TDP1, TDP2, TEAD4, TEN1, TES, TESC, TFB1M, TFPI, TFPI2, TGOLN2, THBS2, THNSL2, THUMPD1, TIMELESS, TIMM10, TIMM13, TM7SF2, TMA16, TMBIM4, TMC6, TMEM126B, TMEM151B, TMEM170A, TMEM200A, TMEM216, TMEM230, TMEM80, TMSB10, TMX1, TNFRSF11B, TNIK, TNIP2, TOMM40, TOP1MT, TOR3A, TP73, TPD52L1, TPGS2, TPRG1L, TRDN, TRIAP1, TRIM36, TRIM4, TRIM47, TRMT112, TSHZ3, TSLIG1, TSPAN18, TSPAN4, TTC3, TTLL7, TUFM, TUSC1, TXN, TXNDC16, TXNDC17, TXNL4A, TYW1, TYW3, UBE2E1, UBE2E2, UCMA, ULK4, UPF3A, UQCC2, UQCC3, UTP11, VAMP8, VANGL1, VAT1L, VIRMA, VPS28, VSIG10, WDR12, WDR18, WDR41, WDR45B, WFIKKN1, WIPI1, XRRA1, YEATS4, YTHDC2, YWHAH, ZC3H13, ZCRB1, ZFAND2A, ZIC5, ZMIZ1, ZMYM4, ZNF100, ZNF135, ZNF154, ZNF208, ZNF232, ZNF480, ZNF483, ZNF502, ZNF532, ZNF568, ZNF577, ZNF585A, ZNF593, ZNF644, ZNF717, ZNF736, ZNF738, ZNF880, ZNF99, ZNG1A, ZNHIT6, ZSCAN1

Column: 41467_2023_38704_MOESM12_ESM.xlsx-Figure_S2c_S4e-Unnamed_5; 41467_2023_38704_MOESM12_ESM.xlsx-Figure_S2c_S4e-Unnamed_6
Genes (24): CRIPTO, CXCL5, DNMT3B, DPPA2, DPPA5, FOXA2, GDF3, HESX1, IDO1, KLF4, LEFTY1, LEFTY2, MYC, NANOG, NODAL, OTX2, PODXL, POU5F1, SDC2, SOX2, TBX3, TFCP2L1, UTF1, ZFP42
